Paper: PMC10749962 (part 2 of 7)
Gene lists read by software from the paper's tables and supplementary files (Rummagene). Names were converted to human gene symbols, whatever the organism studied; row order is not kept.

Column: Table_1.xlsx-Table_S4-Unnamed_2
Caption: 1A  from GSE155698 (24). Based on canonical cell markers mentioned in Methods ( **Table S1**)  Click here for additional data file
Genes (1393): PIK3R6, VGLL4, NUDT14, ITM2A, KLF3, CHORDC1, TIAM1, ENO1, ENPP3, PDLIM7, MAN1A2, GANAB, CCDC32, SMCHD1, ANXA11, NEMF, CLCN3, CAPZB, NOL4L, PELI1, ZDHHC17, CHD9, LCOR, DIDO1, POM121C, LPIN2, LSM4, EEIG1, CBX5, BRD9, NUB1, SLC2A6, BTG1, ARFGEF1, GNG2, DNAJB11, GAPVD1, KANSL1, TPSD1, CHM, POU2F1, NEK1, SMC1A, BST2, SENP7, SMARCD2, SLU7, FAM111A, ATP8B4, CHST15, CREB1, RAB37, SETD2, TOP2B, RPRD1A, VHL, VCPIP1, PTDSS1, DDX39B, OS9, TGFBR1, PPP4R3B, RCOR3, ELK4, PPP1R3B, STX16, ITGA4, SEC63, SLC44A2, ARL11, SPECC1, KMT5B, MLKL, POLR2M, SPG7, AP2A1, IL10RB, TSC22D4, ALDH1A1, IL16, CUL5, STX4, HDLBP, ATXN10, OPHN1, ABTB1, PPP2R5E, NSA2, RERE, PSMD4, ROCK1, L3MBTL3, FRY, TPM1, SLC46A3, SKAP2, ABRACL, LARS1, MYL6B, OTULIN, NBR1, USP24, PCSK7, VPS4B, PDE4D, CHMP1A, RTF1, LTN1, CARD8, UBQLN2, PPIP5K2, SLC6A6, CTSW, FOXN3, ZBED6, PIK3R1, AHNAK, C1orf122, CABIN1, SEPHS2, EPM2AIP1, AQP3, ATAD2B, MSRB3, ZNF91, PARVG, ZNF207, CASP2, AKAP12, CEP170, ATP10D, PSMB8, CUEDC2, SAMD9, MYCBP2, RASSF5, MAT2B, TIPE1, CNOT1, ADCY7, HNRNPU, CACUL1, EGR1, SLAIN2, MSL2, SMARCA2, CCT3, SASH3, FOXJ2, ARHGAP45, UBXN4, SF3B1, PAK2, CDK13, N4BP2L2, BTAF1, PRPF38B, PKN2, OGT, SMAP1, DNM2, DGKZ, TRIP11, PMEPA1, KLHL6, TMOD3, HMGA1, TRIM24, LARP1, MARK3, KDM5B, MTDH, SMC5, DICER1, FAM217B, UBA7, TNRC6B, MBD1, SEC31A, TGFBR2, SETX, ARL5A, NPRL2, ARID4A, ZBTB48, REEP4, CD38, RSRC2, CTDSPL2, TAOK1, RABEP1, HDAC10, AHI1, SLTM, TCF25, ARID2, RAB11A, NRDE2, ATRX, VPS26B, RYK, MED13, UBXN7, TRERF1, TAX1BP3, PRRC2C, ETFB, TMEM109, GLRX2, PRKAB2, PHTF1, USPL1, PTPRCAP, BRD10, MAML1, TES, ZBTB7A, CHD8, DNAJC13, UPF3A, PRPF40A, HUWE1, ATXN7, ENOPH1, DMTF1, NCBP3, TERF2IP, ATM, MARK2, EPOR, INPPL1, SSNA1, ADAM12, ZNF143, SCLT1, MAX, ACTR2, ZC3H8, DSTYK, MTR, ACOT7, NOL8, DAZAP2, ZC3H12A, LAT, NUDT16L1, MYSM1, CREBZF, STAT5A, TTC14, RASAL3, PTEN, IDH3B, NECAP1, SPTSSA, TPCN1, PWWP2A, THOC2, MAP3K1, KDM5A, MIGA1, KAT8, CLNK, IRAG2, FBXW11, POGZ, MPP1, HYCC2, CATSPER1, ZDHHC21, PPP1R10, SHKBP1, CCDC14, JAK1, SP140L, YIPF3, CHD2, CDC5L, CCDC144A, DOCK11, NSD1, CEP63, CAPN1, DDX17, NEU1, MAST4, EIF4G3, ZBTB11, POGK, FAM222B, ZSWIM7, MTURN, GNAI2, PTCD3, AGO3, APOBR, LAMTOR2, CPA3, DNASE2, DYNC1I2, REPIN1, ARID3A, IKBKB, SYTL2, AKAP17A, FBXO7, PALM2AKAP2, HES1, CCDC186, XAF1, DDX46, EP300, ANKLE2, SAMD1, JMJD1C, P2RX1, SLMAP, TMC8, TNPO1, SLC39A11, RBM26, RUFY2, UPF2, NIPBL, CNOT4, SH3KBP1, SMNDC1, CD52, CWF19L2, SFXN1, RSF1, PDCD6IP, YPEL3, RAB3GAP2, SMPDL3A, PLXNC1, TMEM167B, ESCO1, PLAGL1, BDP1, CCT7, AK2, MAP2K2, VPS13B, SUSD6, LRCH3, ZNF791, TMSB4X, PPP1R9B, UHMK1, RBM33, TBC1D22A, ARIH2, EP400, CD300LF, SP1, ANAPC4, TRPC4AP, AP2M1, WSB1, RAB11B, SKIL, XIAP, SINHCAF, USP4, UBAP2L, DHRS4, ZNF100, HNRNPC, DYNC1LI2, FYRD1, FAM76B, COMMD7, RHOT2, LRCH4, ANP32A, MIB1, SRSF11, INKA1, CDK5RAP2, ERAP1, POLR2G, TTC17, FCHSD2, LAPTM4B, ERO1B, PTK2B, PTAR1, CDADC1, POLD4, NFIX, TUG1, VAV3, SLC18A2, CMPK2, STXBP5, ZNF652, EIF4EBP2, DNAJB14, SNAP23, SETD5, FXYD5, NUMA1, ITGB2, ZNF844, FRYL, RAB3D, SP110, CFL1, BIRC6, NMT1, MACROH2A1, RBM27, MAP3K7, FBXO9, FKBP3, HSPG2, USP9X, ZNF326, CD300A, NDUFS7, CORO1B, APC, MIA3, PHACTR1, GGNBP2, SLC39A10, SNX20, S100PBP, ZNF33A, ZFC3H1, SRPK2, GTF3A, PRDX5, POLR2B, PIK3C2B, CRLF3, DNAJC4, NPHP3, STK24, PDZD11, GARRE1, HSPA1B, HERC1, SVOPL, ARID4B, ABCC1, SERPINF1, DLG1, COL18A1, SLC60A2, FAM174B, SMPD1, PHYH, VPS28, PDCL, PHF21A, CRTC3, GIGYF2, ASXL2, SPRY1, RSRC1, LCP2, CBR4, POLR1F, DHRS4L2, SLC9A1, TNFSF9, KRIT1, DRAP1, RBBP5, VPS41, FSCN1, GATA2, RPAP2, UBN1, YWHAZ, SNX1, SOCS2, MORC3, AZI2, SMC4, CEP295, GPD1L, PBXIP1, LMAN2, TAF12, SIAH2, UPP1, CDK5, ATP5F1B, RGS1, FBLN2, CNRIP1, NFATC3, PRRC2B, RAD21, RBMS1, DHX8, SYNRG, TMED3, PIK3C2A, DOK3, SNRPC, FCER1A, SMAD7, EPB41L2, THUMPD1, VWA5A, NHERF1, ZDHHC5, PRKD3, CDK5RAP3, TBC1D10C, YY1AP1, ATXN3, ANKZF1, IDH2, DHX36, ZNF148, R3HDM4, SHPRH, ERBIN, NKTR, SSH1, SLC25A11, PHTF2, LDLRAD4, MYL12B, EIF2AK1, WIPF2, ZNF138, RNF10, TMEM230, CTDSP2, POLR1H, DLC1, STRBP, RNPEPL1, KIF5B, TESC, FGD3, DEF6, HERC3, FMNL3, UBE2L6, PLCG2, EDEM2, RABAC1, TRIM38, PTPN11, RAB29, FECH, PHKB, RNPEP, IL6R, DDB1, USP48, C1orf52, DNMT1, ARAP1, HERC2, TSPAN32, FOXP1, TOR1AIP1, CUX1, IDS, RNF213, NIPSNAP1, CREBBP, SRRM2, TUT7, GRAMD1A, GRIPAP1, SAMD4A, NRIP1, PSMD1, TACC1, RELCH, TTLL7, NFX1, GRAP2, VPS13C, H2AC6, ZNF280D, OCIAD2, RBM25, CCNL1, HIPK2, GPATCH2L, TRIM33, UXS1, TMEM165, FAM110A, ZNF217, AGTPBP1, CYBC1, CTCF, VCP, ITPRID2, BRWD1, REPS1, PPM1B, PAQR5, HSP90AB1, PIP4P1, LNPEP, CHTOP, STX3, CHMP3, NUFIP2, EWSR1, BSDC1, NCOA7, SUSD1, USP34, PLEK, EPB41L1, USP31, FEZ2, HIPK3, HOXB2, EXOC6, SPTBN1, SECISBP2L, SLC25A39, MOB3A, HMGB1, PEF1, POLR2H, MON2, SIRT7, TCERG1, RGS17, TOPBP1, JAK2, CLK3, SMIM29, ABCD3, FDPS, PPP1R12A, RNF167, IRS2, EHMT1, FBXO34, NIPAL3, CALCOCO1, SFXN3, SND1, DDX51, LASP1NB, EML2, ACAP2, ACVR1B, PPA1, CENPC, WDR82, DEXI, ATL3, SIK3, ULK3, TSC22D2, NDUFS8, ST8SIA4, UQCRC1, ILRUN, GALNT11, CNOT8, ARHGEF12, ARMH1, H2AC17, MAP4K5, ACAP1, HECA, INPP5D, HSPA1A, SHFL, NAA16, FAR2, CSF2RB, KCTD20, WAC, REST, UBA1, APEX2, GCSAML, HNRNPUL1, VPS53, SUN2, GDI1, EFHC2, ANKRD36, CDK19, CIAO1, GMPR, MGME1, CCNDBP1, SMYD4, KMT2A, TRA2B, CDC37, JUN, HDC, TMEM50A, AP1G2, TPSG1, CNST, CDK15, MIER1, LASP1, LPIN1, LRP1, LIMD1, LMBR1L, ACIN1, NCOA4, ZNF107, DPH5, RCC2, BTN2A1, TMEM181, VPS37B, BTN3A2, MKLN1, MIS18BP1, PSMB9, PHF14, ABHD3, JAKMIP2, KCNE3, CSNK2A1, STK26, RARA, SLC35E1, FOXO3, AGO1, MRPL55, SLFN5, RNF20, CCM2, TP53INP1, SNW1, PEX1, TASOR, DGLUCY, DBNL, CAPN7, LAX1, SNRPA, TOB2, NBPF11, SCCPDH, HTT, TMX4, BTN3A1, CDK2AP2, ST3GAL6, EMID1, ATAD2, WDR26, ZMAT2, ATP13A3, FLNA, SNRNP70, AIP, AP3B1, ABCB8, PPP1R18, ATP5MC3, HDAC1, LPCAT2, FAM50A, PILRB, NT5C, CEP192, NDUFA10, BACE2, RASSF1, FBXW7, TESPA1, DDX6, DYNLT5, SFSWAP, CYB5R1, PTTG1IP, NSD2, CHD3, ZBTB37, YME1L1, TTC3, WBP1L, EEF2K, KDM2A, GXYLT1, BAZ1B, TMEM33, AGA, ZBTB4, RBL2, SLC4A2, ZNF439, PDRG1, SLC30A7, EHBP1L1, NAP1L4, ANXA6, MYO15B, CBX3, PI4KA, GRB2, PPIA, PPP4R3A, NCOA1, RUFY3, ZNF618, POLR2A, TBC1D1, SNRNP27, LENG8, BRWD3, TNKS2, STAT2, ZNRF3, NAP1L5, SBNO1, ELF2, IL18, CCDC159, SSR4, ECHS1, SENP6, PDS5B, MED13L, ZNF141, TAOK3, MSH3, POP5, MTF2, BAG4, RGS3, DNAJC8, MBNL1, NRDC, PBX1, NME1, NCOA3, NUMB, MFHAS1, TET2, ASTE1, PAPOLA, PIN1, SNRNP200, FKBP8, GAK, DCAF5, HECTD4, PURB, CDS2, MNAT1, CCDC88B, FAM120A, RAC2, SMARCC2, IWS1, PARP1, U2SURP, PPM1H, TRIM27, CHKA, LMAN1, CPQ, ZMAT1, USP8, RAC1, DHRS7, KIDINS220, IGFBP7, ZKSCAN1, FSIP1, ADAR, ZFP14, SF3B2, RASGRP4, MBP, PSMB3, BTBD7, CAPN12, AKIP1, PPP4R2, SUPT16H, PCYT1A, KMT2C, ZNF708, IFNAR2, GSS, SMAD5, TKT, XRCC6, C1GALT1, CNPY2, EXOC7, ITM2C, PAFAH1B3, MICU1, CBFA2T3, BUB3, UHRF2, ANKRD36C, RB1CC1, SNX29, TAPBP, ZNF160, UBE3A, PFN1, MESD, ZC3H11A, CYB5R4, PBRM1, CCNL2, TMEM131, ASL, EPS15, MAGED2, LRP10, GRK3, VPS13A, TNRC6C, RFC1, GIT2, C19orf25, RAB2B, PNKP, BACH1, SRPK1, NSD3, EIF4A2, CSNK1G2, RESF1, RBM4, HNRNPD, TAPT1, ARL3, NBPF15, TM9SF2, ATXN2, IER5L, ITSN2, STAT6, USP33, EIF4G2, FLNB, ACSL4, NAGK, ZNF281, TRABD, HGS, PIK3R3, NDUFS3, PNPLA2, SORL1, DPP7, ZBTB20, CDK12, PJA2, CTDSP1, STK10, SPN, SECISBP2, FOXN2, SLC33A1, AKAP10, PNPLA6, MSL1, IFITM10, ARGLU1, CADPS, PURA, CFAP97, SIGLEC8, ADARB1, SLC45A3, CCDC125, SLC30A1, PRKCA, PIBF1, IK, NPIPB5, CPNE1, CAMK1, GFUS, MAPK14, CCDC82, MAN1A1, TFB1M, MAN2B2, TIMP3, LONP2, PHC3, RSRP1, RC3H2, RTN3, HECTD1, GATAD2A, GBGT1, BEX2, POLR2E, ANKIB1, LGALS9, EXOC1, NOP9, CKAP5, TNFAIP8, PRKAR1A, OTUB1, CAMK2G, ANKRD44, SRPRA, RUNX3, EPB41, ZNF609, APOE, ORAI2, ATP6V1C1, ZFR, PPFIA1, MED17, NSMCE1, RSAD2, RHOQ, CEP57, BAZ2A, SPAG9, PDLIM5, TBC1D2B, PIKFYVE, ZMYM2, CAMLG, CYLD, PTPN12, FAR1, PVALB, TTF1, BCL2, UBN2, NT5DC2, GNAS, CEP350, PSEN1, NKAPD1, BAX, BBLN, RAB4A, SOS2, UCHL5, KLHL36, SREK1, DNAJA1, KPNA6, CASD1, UBE2Q1, FAM53C, ABCA5, PDCD7, POLD2, YIPF4, MED29, CAND1, MBTPS1, STAT1, NEK7, NBPF10, PTPN7, NDE1, GOLGA3, UBAC2, ABR, TNIK, PRKDC, ATF7IP, ADD1, ZNF44, ARMCX6, R3HDM2, PACS1, CHD7, XRN1, RALGAPA1, EDRF1, BLTP1, HOXB4, GALNT7, SUMO3, TP53I13, KDM4C, ERGIC1, CHST12, ABCC4, ETHE1, DDX24, GADD45A, RSBN1, ABHD2, SSR1, SMYD3, VEZF1, KDSR, DCP2, UVRAG, HCST, SLC67A1, USP32, TPGS2, ZMIZ1, BCLAF1, ZNF292, MTHFD1, PCM1, PHF20L1, SLCO3A1, EGFL7, JOSD1, HLA-DRA, TTBK2, CNTRL, GAPDH, CAMK1D, RBM10, TBL1X, CASS4, TM7SF3, LAMTOR5, LGALS8, RNGTT, SEC61A1, SUPT20H, ZFAND2A, UNC13D, RABGAP1, CRISPLD2, SSBP3, CISD2, MS4A2, ITGB7, FUBP1, GLS, ST8SIA6, ARHGAP30, TNFAIP2, PAG1, HLTF, UQCRH, MPHOSPH8, LIMS1, GOLGA2, BAZ2B, SNX27, IPO7, HLA-B, AP2A2, SLK, ASH1L, MOAP1, GNAQ, PIK3C3, TMEM59, SMARCAD1, ZNF276, SELPLG, RNF149, CARHSP1, NCKAP1L, OSGEP, HELZ, GPR108, SERPINB6, PYCR2, COMMD8, RAB5B, CERK, CST3, GPR183, PRKCB, ASRGL1, DHX9, RNPC3, KANK2, ZNF638, KCNH2, PIGQ, GON4L, MLLT10, SMG1, NBEAL2, MAP3K21, CCPG1, FYB1, DOCK2, TRIP12, CFDP1, ACTN4, STIP1, C5orf24, STK38, MPV17, SPG11, TNRC18, FADS2, SHOC2, GLIPR2, RNASEH2C, ZRANB2, PIAS1, NONO, HOMER3, METTL14, PHC1, GPR35, UBE3C, CD22, UBTF, WNK1, PAFAH1B1, GAB3, RAPGEF2, MYL6, TECR, TSPO, WWP1, RAB33A, H2AC20, FLI1, ANKRD17, METTL16, ATP6V0D1, TIA1, STT3B, NOSIP, ALS2, BPTF, ZCRB1, LUC7L, GOLGA4, PSIP1, SPEN, RGS14, ERLEC1, SMAD4, SMARCC1, ZNF224, TMEM219, ZYX, ABHD5, MALT1, ADPGK, NBAS, CD33, CD37, HEXIM1, UBR2, AAK1, LRPPRC, TMEM233, SIGLEC6, ZNF428, ATXN1, VAV1, CYBA, NCF4, SNX10, ZMAT3, TIPE2, DCTN4, KLC1, IQGAP1, CKS1B, CLU, CLINT1, NCOR1, CEP290, CARD16, FADS1, RNF144A, AKAP9, MLLT1, TLK1, ZC3H13, TAF1, DOCK5, ARL8A, GDE1, CASP3, FLCN, AFTPH, TGOLN2, ELK3, OTUD5, STAT5B, DIP2A, ZNF462, ATF6, VOPP1, AMFR, ASIC4, FMO5, ADD3, KRAS, TPR, ATP2A3, GPATCH8, NTRK1, ARL6IP5, SPTY2D1, SAFB2, SLC26A2, MIDEAS, NAPG, BANF1, CRTAP, HP1BP3, GIMAP2, ACVR1, KAT6A, PICALM, GALNT2, HDAC2, ARHGAP21, POLG2, FERMT3, DOCK8, ACOX1, ARHGEF6, NIN, HPS4, CHD6, ITPR1, STAM2, ZNF431, HLA-F, ZCCHC8, RC3H1, FNBP4, MSI2, NCSTN, MBOAT7, RAD50, LRCH1, GATAD1, FIP1L1, PCID2, AKT1, CELF1, MADD, ALDH2, NUP50, RIN3, DFFA, SMDT1, SCAF11, RAB11FIP1, STIM2, ERN1, MPST, ZFTRAF1, SEMA7A, ARRDC1, SPI1, MTMR4, CXXC5, KANSL3, HS3ST1, GRHPR, SEMA4D, CKAP2, PHIP, CCS, FBXO11, KLRG1, COX5A, RSBN1L, TPSAB1, JAZF1, BBX, APPL1, TTI1, GATAD2B, MAPRE2, MLX, SAMD9L, DNAJC10, TCIRG1, MLLT6, BRI3BP

Column: Table_1.xlsx-Table_S4-Unnamed_3
Caption: 1A  from GSE155698 (24). Based on canonical cell markers mentioned in Methods ( **Table S1**)  Click here for additional data file
Genes (361): AREG, CTTNBP2, CPM, TMA7, CCDC71L, SLA, GNA15, TNFAIP3, CAVIN2, CAPN2, KIF13B, TMEM126A, BOD1, CCDC92, ANAPC16, PPP1CB, SRP19, SRSF9, LSM6, SDCBP, TPRKB, CD2BP2, SMIM26, SPCS2, MAP1LC3B, SYPL1, ICAM4, IL18R1, RPGR, RAB21, BCAS2, WDR43, NDUFAF2, MTHFD2, IFNGR2, GGCX, HTRA1, CALB2, NR4A3, RHEX, SAP18, SPSB1, XRCC5, TAF7, BIRC3, SOCS3, WWC3, MRPL20, KDELR2, NDUFA6, SEMA4A, PGAP4, PRXL2C, FAM174C, ARL5B, MKKS, DEGS1, IPO11, NFKB1, PHLDA2, DUOX2, RAB5A, CD99, PIM2, CHMP4B, MAPKAPK2, TXNDC17, SPATA13, DAD1, LGALS12, MED4, GABPB1, KRT1, UBE2A, TPSG1, FHL1, TMED2, ALAS1, RHOH, ISCA2, TMEM266, SAR1A, EIF5A, HAX1, MAGOH, SNRPG, SLC75A1, ZNRF1, B2M, IFITM1, RUNX2, NXT1, SLC8A3, LEO1, EMP3, CHIC2, BRI3, DUSP21, EBPL, GSTM3, CDKN1A, CSDE1, RD3, AHR, H4C3, PCBD1, CYCS, ARID5A, METTL23, TOMM22, TPST2, SMS, PRPS2, PDCL3, NDFIP1, NMT2, RSL24D1, RAB38, PTAFR, UBE2N, WNK3, PCBP1, RNF115, APH1A, EDIL3, SEC61B, MCTP1, UBE2M, SBDS, FBRSL1, NFKBIB, NR4A2, PHF19, H2AZ1, TNFRSF4, RHEB, CAPZA2, ELOVL5, ALYREF, ALG13, TOMM7, FOSB, SARAF, MAP3K8, SRP9, MAPK6, TM2D1, DYNLL1, NTM, OSBPL6, NME1-NME2, FAU, SLC66A2, RNF130, UBC, HINT1, BATF, MGAT2, PNPLA8, FDXR, SELENOS, NAA20, IFNGR1, LYAR, ARHGAP25, UNC50, SIK1, MAML2, BEGAIN, RELB, ELF1, MAN2A1, XBP1, TXN, DDT, NDUFB10, CSRNP1, LIF, ZDHHC2, BCL7B, C1QBP, CMA1, TAF9, IAH1, PLPP1, ADRM1, ZBTB32, RAB27B, TMOD1, MAF1, DERL2, PRKX, CFAP298, COMMD6, FAM241A, DNAJC11, PPP1R15A, STXBP6, NDEL1, IL4R, UCHL3, EHD4, DPH3, EDF1, RCC1L, FEM1C, ANXA7, BMI1, RPA3, ATG12, CDC42, IFT57, NFKB2, PPP2CA, EVA1C, CHN2, PQBP1, IL6ST, SLC38A11, TARS1, AP3S1, HPGD, DHRS9, UQCC5, SNRPE, AP1S3, PRR5, NDUFC1, MT2A, ZNF511, RBKS, ABCF1, HAT1, COBLL1, SET, GPR65, KCNK17, PAQR7, BLOC1S4, MRPL40, C1orf56, KIAA1549, LSM3, LMNB1, URI1, COL13A1, TRIM63, CTNNBL1, KLK11, NFE2L2, BSPRY, ZNRD2, C11orf24, BCL3, TDRD3, EIF4A3, BZW1, SFT2D1, YWHAE, CSKMT, FADS3, EIF2S1, MAD1L1, GTF2B, SUB1, PLPBP, HSPA8, NDUFV2, CTSG, VMP1, SMARCB1, DNAJB9, ZNF706, MIIP, METTL21A, SUMO1, SLC25A31, POLR2K, RASA2, AKIRIN1, HNRNPK, DAPL1, THBS1, MRPL14, BACC1, ADCYAP1, TMEM44, TPM4, PLAT, CAMTA1, RASGEF1B, MAPRE1, MRFAP1, STARD3, SLC3A2, CMPK1, APIP, HNRNPH1, UBE2S, LACTB, ESF1, KMT2E, EIF1B, PNMT, REL, RBIS, CPEB4, TRIM69, DNAJC19, PRDX6, ANXA5, SORD, PFDN2, IL33R, GOT1, EIF1AX, LAPTM4A, KIAA0040, DDOST, ST8SIA1, NUDC, SLC52A2, EGLN1, CD69, DUSP11, SVBP, NDUFB9, ANKRD28, TMEM243, ABHD17B, ETF1, RBM8A, TSEN34, SCML1, TNNI2, TANK, UBA2, RGS13, TSPYL1, LPCAT1, COL9A2, RGS21, LXN, GALNT6, CSF1, TNFRSF9, MRPL42, PTGS2, SLC27A2, MED30, TSNAX, TBCA, PDE7B, PFKFB3, ACTB, SELENOM, SYTL3, ZBTB12, ATF3, IFI16, SRA1

Column: Table_1.xlsx-Table_S4-Unnamed_4
Caption: 1A  from GSE155698 (24). Based on canonical cell markers mentioned in Methods ( **Table S1**)  Click here for additional data file
Genes (1402): MAP3K5, MCRS1, VRK3, MUS81, RAD23B, DNASE1L1, ZNF394, ACSS2, GBA1, ZMYM6, C5orf15, HNRNPR, NELFA, MIEF1, REV1, THUMPD3, TMEM147, RNF170, BTN2A2, SRRT, TBC1D5, ERLIN2, PRCC, SLC25A29, WDR44, RAMAC, HYCC1, GDAP2, PDCD10, TMEM192, NARS1, ELMOD2, P2RX7, RAB11FIP4, TLR7, CWC25, RNF4, C1orf174, MGA, RABL6, GMPR2, HBA2, UQCRC2, TBC1D23, ACP1, SRSF4, ZBTB7B, SUMF2, ARHGEF7, RBMX2, CNOT10, KDM1A, SPOPL, RSPH3, VPS72, NUP62, CCR2, TNK2, MTHFR, ETFDH, CEP135, TRAPPC8, TRPM5, GEMIN7, GGCT, PPP3CB, UNKL, SLC8A1, C21orf91, PARP9, CLTA, NAA25, SREK1IP1, PRKRA, EFTUD2, WWP2, FNBP1, MRPL45, RWDD1, C16orf54, EIF4E3, STOM, POLD3, PAK1IP1, PPTC7, C1RL, KHDC4, RBBP4, RNASEK, GNB1, TFEB, ERAP2, ZC3H14, TMEM170A, TTLL4, TLR4, GOLGB1, MAU2, KCTD12, PABIR2, WARS1, CYTH2, VHL, WDFY4, CEP164, RABGGTB, TEP1, BRD7, DDX55, SFXN5, GPBP1L1, IMPDH1, EAPP, NRGN, COPS5, FAM135A, MZT2A, EXOC3, RNF19B, ARFGEF2, VPS39, HIKESHI, RBM7, TACC3, SPNS1, METAP1, TRAK2, RNF24, CPSF7, CCZ1B, WDR41, ZMIZ2, RRP8, PCNX4, UTP6, UBE2D1, SGSM3, SMC3, BICD2, CTDNEP1, SELENON, WDR48, RIC1, UBL7, CSE1L, NBPF12, HIPK1, DPP9, ICAM2, PAFAH1B2, GCLC, DHX33, CLMN, KIF3B, MITD1, PFDN4, PGP, FMC1-LUC7L2, ZNG1E, SLC12A7, HACD4, NDUFA2, OSBP, ADAR, SECTM1, LRP1, VENTX, ZNF581, CCNT2, ALDH3A2, S1PR4, NIT1, CEBPG, NUP210, BICRAL, MTX1, POLR2J3, COG3, RASA3, CBX6, FYB2, LARP7, TYK2, PSME3, PSMD14, TRIP4, COMMD9, FTSJ3, DRG2, ZBTB33, LPCAT3, SKIC2, LYPLAL1, UNC93B1, TMX3, CPSF2, HDGF, TSLIG3B, NOC2L, ARL16, NNT, DHX15, NINJ1, ZC3H7A, SEC23A, TCF7L2, TATDN1, ERCC5, GNAS, ZNF263, CHLSN, JAK3, SDHC, CMTM3, PIK3CA, ATP6V1A, RNF38, NUP133, ABCC11, GPAA1, NPAT, ATR, HELZ2, MRPS12, SAMHD1, CBX1, FAM78A, ARHGEF3, ANO6, ERGIC2, RFK, RHOC, SESN3, BLTP3B, WAPL, HBP1, PIK3CD, ARMC1, PANK2, FRMD8, CD47, CDC40, RNF187, RAB24, CLNS1A, MEFV, PDCD4, EIF5B, MZT1, MMGT1, HVCN1, FBXO25, FOXO1, C3orf62, CAPN11, ARCN1, RGL2, MAP3K4, ZCCHC10, GTPBP1, PSMB4, NDUFS6, POLE4, GPN1, GABPA, USP25, SRRM1, AFG3L2, MRPL24, ZNF639, EIF5A, TMEM60, ZBTB18, LRRC58, RAP1GAP2, MPRIP, ITPKB, DLGAP4, ASH1L, LRMDA, ZNF414, GBP5, MSRB2, L3MBTL2, ARHGDIA, TEPSIN, MBNL3, CDC16, C6orf89, PIP5K1C, HEBP1, TNIP2, RCBTB2, JKAMP, RNF125, PBX2, ZHX1, PPM1G, CNPPD1, HMGN2, CALHM2, SSPN, TBC1D14, ACAA2, CIZ1, PSD4, CIC, PABPN1, NQO2, SEL1L, PISD, SLC35E2B, TBK1, MICAL2, ADA2, PRR14, MTCH1, DCAF11, NUP153, ISY1, DHTKD1, GNB2, GCNT2, BPNT2, MORF4L1, CTNNBIP1, CITED4, NCBP1, ALDH9A1, CYB5B, RAB10, MEMO1, SNX30, TMOD2, GALNT1, ZNF770, SNAP29, TMX2, RCOR1, RPP25L, GTPBP4, INO80D, CNOT12, RNF113A, SAR1B, ENTPD1, VIRMA, CSNK1G1, FOLR3, PUM1, GALT, CNOT2, SGSM2, TFEC, PPP1R7, CDK10, GIT1, UEVLD, POLR3K, SDF2L1, PRR13, GRSF1, UCP2, RRAS, AMD1, DYNLL2, RABGAP1L, CHCHD5, CCDC117, WASHC5, SUGT1, APAF1, PDS5A, KIAA0930, ORAI1, MLXIP, AAGAB, SLC30A9, GGA1, MTMR11, ATG4B, EDEM1, ARNT, TET3, CCDC141, FUBP3, KARS1, TAF15, CEBPA, NOTCH1, ZDHHC24, TSR2, TIMM17A, RNF220, THAP12, ZFHX3, RRP12, ZC3H18, GOLPH3, DUSP7, CYTH4, PPIG, SUGP1, TCHP, NRAS, ELP3, DIS3, FAM53B, PHAF1, BIRC2, DCAF6, CARD9, COPB2, SPAST, LAMTOR3, PARP11, SPG21, MCTS1, SHANK3, NCOA2, CCDC47, SRD5A1, HNRNPL, RARS2, DEAF1, SOS1, SCIMP, DENND4B, TTC31, KCNAB2, MRPS30, OARD1, CLTC, SIRAL2, YIF1A, SPCS1, ADK, HDAC4, TYMP, BRD1, CUL1, KEAP1, TMEM11, GMCL1, KIAA0513, OXA1L, ZFAND2B, NOAZFP, TEX264, UBE2Q2, ITGAL, CRBN, ZNF430, DENND1A, NSUN2, ELOA, NADK, ZNFX1, IFI44L, PRPF3, CHPF2, LILRB3, RNASE2, CD86, EGLN2, HDDC2, IMMT, ATF6B, RPRD2, BORCS6, RANGAP1, AATF, RIC8A, BRAT1, UBP1, TMEM183A, VPS54, SLC35A5, ALDH3B1, GLUD1, NUDT1, SERTAD3, RFTN1, OSBPL11, TMEM260, AP3M1, TARDBP, NACC2, DOK1, BCCIP, CGGBP1, MAPK1, RPUSD3, COPA, TXN2, NUDCD3, STAG1, FNIP1, ANAPC7, LFNG, SNRNP48, PRKCB, ARHGEF2, MRPS22, LSM7, MTF1, DARS1, PES1, FLYWCH2, GLG1, SLC27A3, PARP8, ATG9A, YTHDF1, PTOV1, SLC38A10, CDK9, FCGR3A, MOB2, GPBAR1, EPSTI1, CXorf38, ATXN1L, ARMC10, CAST, KPNA3, CEP85L, SETD7, KCTD10, PIK3CG, DDX50, SCAP, SIN3A, UQCRB, CENPB, PRPF6, MAP7D1, GTF2F1, RPE, MCMBP, EPRS1, DENND1B, ODC1, CEP95, PHACTR4, TREX1, AIDA, MRPL35, CES1, USF1, DNAJC21, CANT1, HSPBAP1, SPPL2A, ABHD13, RAB1A, PRKAR2A, NELFE, CSNK1G3, PSME3IP1, KCNK6, NLRP12, EED, SLC25A24, MAP3K7CL, TGIF2, IRF2BPL, UFC1, PELI2, MBTD1, HAUS1, RHOA, REV3L, AP5B1, SPOP, CYB561D2, PPIE, HEXD, NFE2, PITPNM1, USF3, OAF, DRAM1, PGPEP1, CPT1A, ZNF451, CNOT6, PHF11, ARHGAP42, ADSL, NME3, KDM5C, KLHL5, CDK5RAP1, TFG, MPHOSPH9, COMMD4, SLC25A16, CS, SNN, TAB2, PEX2, API5, TBL1XR1, DAPP1, SIGLEC7, WDR46, ALKBH5, C2orf69, PPP6R2, SSR3, N4BP2L1, ETV6, TXNL4A, ANKRD49, APMAP, PTGES3, ASXL1, CSTF3, WASHC4, SETDB1, CYLD, ZNF710, NBPF9, SRSF10, ENTPD4, CHRAC1, MED15, SMU1, VPS29, MTMR6, ECHDC1, NPTN, PAN3, MIEN1, RABIF, CPT2, ZNF467, INTS3, AQR, C4orf33, GPATCH11, MRPS10, SULF2, NCF2, WLS, GGPS1, PAPOLG, SGMS1, SLC25A44, KDM7A, PRR14L, LCORL, RBM22, MKRN1, TSN, CLPX, LIN7A, C15orf40, ING3, OSTM1, UBE2Z, TRIM23, PPM1M, TERF2, TSR3, RMDN1, RLIM, PPP2R5C, HOOK3, EML3, ARL17A, TYW3, STX12, GGA3, HIVEP3, DGCR6L, PPIL3, RPA1, EVI2B, IRF3, NAA38, PML, SMARCD1, VMA22, COQ4, AKR1B10, RNASEH2B, ISCA1, USP22, SMIM14, SLC35F6, DCTN3, TUBB1, PYROXD1, NELFCD, NUBP2, ACOT8, RABGGTA, ZNF317, ZBTB24, LYSMD2, SOX4, SDHA, CIMAP1B, TM9SF4, PSMA6, TMEM164, GBP1, PADI4, DPYD, ITCH, ZFP91, KLHL28, NOD2, SNX14, SHC1, WSB2, LRRC57, BLTP2, TMED7, WDR12, TAP1, PIGF, ZNF721, PSMG4, CORO7, LTA4H, C12orf57, GBP4, SCAF4, CTBS, MTHFS, TSC2, CHAMP1, GIMAP5, PRMT2IP, UBR3, PHF12, DVL3, ASB8, PLOD1, THBD, SGTB, ABCD4, TMEM170B, PPP2R1A, TRAM1, SCAF8, HDIP1, OXR1, AP3D1, ZCCHC7, ARHGAP15, SMG7, YPEL5, AHNAK, KIAA0232, ANKRD40, SLC19A1, CKAP4, STMP1, CLPTM1, ABCA7, CES2, MTERF4, SUCLG2, ICE2, SPCS3, ULK1, NELFB, SH3GL1, UBE4A, SCFD1, TBC1D9, PLXNB2, NUCLEOLIN, ADAP2, TBC1D17, USP5, BNIP2, APOBEC3C, CD244, PRKACA, SNX11, OAS2, RAB3GAP1, PPP2CB, ASAP1, BRPF1, MAZ, TK2, TMEM131L, USP35, STRIP1, MRPL16, ANKRA2, PLEKHF2, SLC16A5, THG1L, MRPS33, LYPLA2, SLC25A1, CDC42SE2, S100Z, FYTTD1, VPS13D, SULT1A1, KLHDC10, IFIT5, NCAPG2, SNX18, COMMD10, FBXO21, CD300C, MRPS5, ZBTB44, PLEC, DERL1, EZH1, IRF5, YKT6, DHX29, SRCAP, CNMD, MOB1A, HEBP2, GADD45GIP1, TRIM56, MPHOSPH10, RMP64, TMEM268, TNFRSF10B, TAF4, STUB1, TTYH3, USP7, SYK, CERS2, MAPK8IP3, OGFOD3, IPMK, MPG, SLC71A2, MDFIC, FAM193B, ZNF215, CPNE3, TUBGCP3, YTHDF2, BROX, XYLT1, ADO, UBE2W, PUF60, CDV3, UBAC1, VPS9D1, CHST13, MRM2, ACO2, MGMT, STRN4, EXOC4, PRELID3B, TNRC6A, KDM2B, SP3, LSM14B, PROSER1, STK11IP, CSF2RA, COMT, MLF2, SEC11C, FPGT, LILRA6, RETREG3, ATP13A1, COA8, NSMAF, ATP5PO, BABAM2, PCBD2, MAPKAP1, TNF, P3H1, FAM76A, ABHD14B, E2F3, TRIQK, TNIP1, TRAPPC11, GSR, PRRG4, MS4A6A, BNIP3L, LILRA1, GLI4, THOC7, KLF11, DMAC2L, ATF7IP, RNF44, MRPL17, MDM4, CHUK, NXPE3, DDX1, ARPC5, MTREX, SETD1B, ZNG1F, SCO2, PPP3CA, BAK1, TRIM41, ZNF592, DPYSL2, ACAP3, SYNE3, RNF111, SLC46A2, TFCP2, SDF4, EEF1G, DENND10, PIP4K2B, STT3A, ZNF318, TSLIG2, RNF40, NSMCE3, WDR11, MAP3K12, GSK3A, DIP2B, ILF3, SLC30A5, AKT2, BAG6, TMEM203, XRCC4, TMUB2, RASSF3, POLR2J, KSR1, RP2, WDFY2, SELENOT, ARIH1, G3BP2, PIGX, CAPZA1, SELENOH, VPS45, NSFL1C, FLOT2, PRRC2A, MICOS13, NSF, POLB, ETFA, ZDHHC7, UTP3, ZC3H4, MED25, ZNF655, TMEM141, GTF3C2, GUCD1, SLC25A36, CLASP2, CCNG1, MRPL41, MATR3, KBTBD2, NAA50, GOLM2, PEX26, VTI1B, ARK2N, TMEM250, MNT, FGD6, DESI2, RTCB, CDYL, UPP1, SNRNP35, FRAT2, MRPL23, HINT2, RB1, ELAVL1, SEC23IP, SLC15A4, LYRM4, TRAPPC6A, PUM2, VMA12, JUP, SMARCA4, ERP44, STAMBP, UBXN11, ABAT, CHERP, CLPTM1L, YTHDF3, TRAPPC5, DYNC1LI1, LARS1, ZNF441, TEX261, KCNA5, SELENOO, UNC45A, SCAND1, OGT, EEA1, PGGHG, TIAL1, CHTF8, MBD3, TCP11L2, RNFT1, TCOF1, FAM120AOS, TRIM52, PPIL2, RAB18, SMARCD3, DCTN5, MAN2B1, PHF23, RASA4, SH2D3C, RNF169, DENND3, SBF2, RUNDC1, NOP56, MRPL33, PEX16, ZBTB34, H6PD, TNNT1, DCPS, C9orf85, NIPSNAP2, ZNF524, DYRK2, TP53, CSAD, SPPL3, MEF2C, SLITRK4, PRPF18, PHKG2, SNX4, ASNSD1, PCMTD2, CASP8, CASP10, SLBP, ACP3, CLIP1, MRPL54, UBE2E2, UGGT1, SDAD1, GALNT10, PCGF5, RMND5A, XPO7, LGALS13, RUBCN, TRIM22, CLEC4A, KIAA0319L, TRIM13, PSMC6, YAF2, COPS9, MRPS18A, HSPA5, TMEM245, RNF5, RAB9A, RALGAPB, ARHGEF10L, MRPL28, VPS25, LYRM2, CTBP2, GFER, ADGRE1, EXOC5, TPPP3, ZSWIM8, IPCEF1, ACP2, PREPL, RBM12B, YPEL2, PLAAT3, ARHGAP35, TRIM28, BAG5, MRPL2, ARF6, ATOSB, ADAM17, BCL9L, IPO8, ACBD5, ERCC6L2, RTCA, PDPK1, GCN1, RAB32, GABBR1, HSH2D, YJU2B, SESTD1, TMEM43, C1D, HHEX, PPID, LHPP, H2AZ2, FMR1, TRMT10C, TMEM259, KIF2A, MCM5, RNF41, RCN2, UBE2K, FUT4, TRIM14, ZFR, RAB11FIP2, XRCC1, CMIP, PLAA, TRAFD1, KGD4, OSER1, RARS1, SF3A2, FAM91A1, PRKD2, CEP20, DUT, SAMD8, RRP1B, PRRC1, ATXN2L, MCRIP2, AKAP11, DR1, CASC3, SEC23B, MRPS6, EMC10, AP3S2, LSM2, MED6, RANBP9, EPN1, HPS1, TASL, SAE1, MAPKAPK5, TAF10, RECQL, C11orf21, RPP38, ATXN7L3, UROD, COA1, DNPEP, INPP5K, KLHL9, EIF2S3, VMA21, TBCD, SUN1, MICU2, ANKRD13A, TMEM144, SCAF11, TRAF3, CA5B, DPEP2, RCN3, FXR1, APEH, PIK3AP1, DENND1C, MOSPD2, CREB5, PRKAA1, TRAPPC6B, SIDT2, SERINC3, XPC, ATG7, CYBRD1, PCNT, DHX57, GOLGA7, HS1BP3, TLR6, MARCHF1, CNIH1, TOM1L2, CAPNS1, CCDC124, TAGAP, PREB, ANTKMT, GDI2, TIMM13, ZEB2, ARHGAP17, RCAN3, RIOK3, TMEM87A, ITGA2B, ADPRS, COA3, LRRC47, ANGEL2, ULK2, ARHGAP27, GLTP, DDX42, COQ9, SLC61A1, NMI, TOP3A, LEMD2, EXOSC10, COX14, CLPP, SLC20A1, PRPF38A, OGFRL1, SLC25A40, TRIOBP, SCAMP2, CTR9, PTTG1IP2, MILR1, ARHGEF11, MED14, CTSO, TARS1, ARL14EP, INPP4A, SCAMP4, ZNF641, PSMD6, ATP6V1B2, SERTAD2, UNC119, FAM13B, APOL6, MED10, ATP2B4, CUL4B, FGFR1OP2, MAN1B1, SYT11, C9orf78, DCTN1, ZXDC, TPP2, UTP18, SSRP1, GIMAP6, FHOD1, TMEM39B, NFATC2IP, PSMD2, LRRC75A, PDHA1, PPCS, AGO4, POLK, C22orf39, PCNP, CARD6, CWC22, SULT1A3, IARS2, ZYG11B, NUP54, MGST1, ANAPC5, PIGT, BRD4, CTBP1, RNF146, UBE2E1, PIEZO1, GORASP2, DEK, COPS3, CAT, SHISA5, USP47, MAP2K7, NLRP1, EVI2A, NDUFAB1, STEAP4, IFFO1, IPO9, MRPS9, LATS1, EEIG2, TMEM175, CHFR, IREB2, GIMAP8, NLRC5, RNF216, BECN1, KLHL42, RNH1, AHCYL1, ASCL2, FAM20B, PATL1, PPP3R1, ARAP2, SORT1, ASCC3, RBM6, MLH1, EXOSC7, PITHD1, PDP1, C2CD5, CNTLN, MFN2, PIGC, SF3B4, PPP2R5A, AKAP13, FBXO42, POLM, TIMCC, FAS, PFKFB4, GCH1, GSE1, NAP1L1, TMEM256, RBM38, SKIC3, MMP17, GPR155, FAM177A1, PAXBP1, HMGN3, DPP8, CCDC88C, FCGR2A, TMEM161B, STAG2, MRPL44, VPS18, MRPL21, TRAPPC9, ATF1, COG2, MTIF3, NRBP1, SFT2D2, AP1S1, ZNF787, FRMD4B, AMDHD2, FAM8A1, GBP3, CHURC1, AP1AR, NPEPL1, CSRP1, GORASP1, CCR1, UBL3, TMEM127, C2orf68, FAAP100, ENGASE, CCDC91

Column: Table_1.xlsx-Table_S4-Unnamed_5
Caption: 1A  from GSE155698 (24). Based on canonical cell markers mentioned in Methods ( **Table S1**)  Click here for additional data file
Genes (547): PPIB, ALOX15B, CYRIA, SHTN1, CNIH4, POR, MALSU1, TOMM40L, RNF181, NSRP1, ADIPOR1, COXFA4, POP4, LARP1B, NHP2, TRMT6, BUD23, HDDC3, PBDC1, PTPN1, EZR, SNAI1, NDUFB5, STK16, RTL8A, MAP1LC3B2, METTL5, DNAJB6, RBM23, SLC35F5, AGPAT1, ERCC4, FAM20C, RGS22, PRKAG2, FGFR1, LTB4R, KLHL2, SYS1, CD164, DDX27, DTNBP1, PDHB, TSG101, EIPR1, KCNG2, TMEM39A, FBXL15, ANPEP, YBX1, IFI35, BLOC1S6, GPR160, PLK2, TOR2A, DHRSX, PDAP1, STX5, TUBB2A, B4GALT3, LIMK2, HEATR5B, MS4A4A, LONRF3, MRPL37, LDLR, GLRX5, ADORA3, POGLUT1, TMCC3, C1QA, PWP1, ATG2A, MAPK3, RBM15B, BUD31, INSR, ATP2B1, ZCCHC9, USP36, SLC36A4, USP39, NUCKS1, TIPARP, SH3BP5, YY1, INTS6, PTPN13, CKS2, SNRPF, FAM20A, TSPAN3, FAM162A, RYBP, RIPOR1, MRPL48, SBNO2, FKBP15, THAP5, ICOSLG, CIAO2B, EIF4H, FLT3, SEPTIN7, ECD, IL1R1, NIPA2, PBX3, EIF2B1, E2F4, NDUFS4, TTC32, CYC1, RPAIN, APOBEC3A, SLC71A1, CCNT1, NAGPA, ATL2, PXK, HUS1, HCAR2, PTX3, IL1RAP, TOMM20, LAP3, TSFM, TIMMDC1, DBI, INTS11, HPSE, MOSMO, TREM1, VAMP4, ARF4, ITPRIP, CXXC1, UBALD2, RNF6, TDG, SMIM11, MRPL19, UBE2J2, THAP2, TMED5, PSMD7, UFM1, TERF1, POLR3D, LETM1, BMPR2, PWWP2B, PTP4A1, HSPA4, FBXO10, ZNF593, DNTTIP2, C3orf38, TGIF1, TPD52L2, PITPNB, KAT6B, TTC19, SRI, C19orf53, ECI2, DGUOK, SLC7A5, RTF2, C5AR1, ECHDC3, PHF13, CEACAM4, EREG, PUM3, TSPOAP1, UBE2F, NLRP3, DUSP23, PYM1, TMEM158, RIPK1, GMDS, PI4K2B, SREBF1, ATPAF1, CDC26, TFR2, TSPAN2, SETD3, RGS11, HPS5, SH3PXD2B, NANS, XPO6, MYL12A, COX6C, CCDC90B, MRPS21, VAPB, CCNH, MTMR9, TNFAIP6, TMED9, SNRPD1, KIAA2013, ECSIT, APLP2, DHX30, IRF9, MELTF, RER1, TLE3, PITPNA, INO80C, TRAPPC3, ZDHHC12, LRIF1, ITSN1, CEMIP2, CLEC12A, NRARP, COPG1, LRRC8B, FAM204A, GK, SRP14, SAMD11, ATRN, ARPC5L, MCFD2, LY96, NUDT5, TSC22D3, DPM1, VMO1, CHD1L, SNX9, KAT5, ACTR8, BRCC3, PSMA3, GNA13, ATP9B, NUP58, PGS1, MRPS18B, SERTAD1, TPST1, TSLIG1, VPS37A, PNRC1, IQCN, GOLIM4, RHOF, CPD, DDX41, RFXANK, JMJD6, GYG1, ADAMTS2, KCNE1, DAP3, RILP, TMEM14B, NFIL3, SLC44A1, IFIT2, MRPS23, FURIN, PSMG2, CLN8, TOB1, TMTC2, STARD4, DUSP22, TRIM11, RETN, MGAT4B, MAEA, PPM1A, HNRNPAB, IFT20, NSUN6, TIMM44, NINJ2, LRRC28, THBD, SNCA, TAF13, ELL, IP6K1, NPM1, PER1, OSTF1, TUBB6, FLOT1, NOP14, CSF1R, RANBP3, DTWD1, EXOC2, IL1R2, OMA1, XPR1, HBS1L, MMP19, GMFB, PPCDC, USE1, EI24, EMILIN2, SLC49A3, FMN1, CHD1, NGLY1, MRPL4, ZDHHC20, IFI44, FASTKD4, CCDC85B, CHPT1, FXN, PA2G4, HIGD1A, WDR18, ST14, MTX2, HDAC9, NUDT22, GTF2F2, CCND2, PTMA, GPD2, MERTK, ARID1B, TUFM, MRPL9, LSMEM1, NTPCR, HCCS, GK5, DBF4, TMEM14C, SNAPC2, MCM8, KDM1B, XKR8, UPF3B, GPANK1, EMG1, PRPF4, PTBP2, NOA1, DCTN6, STAC3, BEX4, LSM10, SERPINB2, ARL2, MTMR14, STK17A, SDCBP, NDUFAF3, ARL2BP, SERPINB11, COMMD5, PLBD1, LATS2, LETMD1, NDUFV1, PTRHD1, CISD1, TMEM101, GTF2A2, XTBD1, NOB1, FOXJ3, SLIRP, MYDGF, KXD1, LTBR, OAZ1, TRNAU1AP, SLA2, TBCC, DDX52, LRG1, TMEM248, TFDP1, MPDU1, MTMR3, FCAR, VPS16, TNFRSF10D, MARCO, PRKAG1, SSB, S100P, TDRD9, MYLIP, AQP9, DDAH2, DUSP5, IMPDH2, GIGYF1, LMBRD2, FKBP4, HINT3, FAH, DRAM2, FGD4, PEX39, SELENOK, ARMCX3, MEA1, RGCC, ZC3H3, PGGT1B, OXSR1, F5, LTAP1, SLC35D2, DNAJB13, PRSS12, MCTP2, ATP1A1, TIMM10B, CMC2, NAGA, DDI2, CACNA2D4, DTD1, CTSL, MSRA, MAFG, F3, ZMAT5, MARVELD1, COX6A1, VNN1, TUBA1C, COA4, MAFF, NKIRAS2, ANAPC11, SHROOM1, NETO2, RIN2, INSIG1, SMARCE1, VPS26A, UBR1, PMAIP1, TXNDC12, STK11, PDZD8, SIPA1L1, PPIF, NAB2, CCL20, POP7, COA5, HNRNPU, PMPCB, LMTK3, EBAG9, PLEK, TMEM179B, VPS36, MYCL, MCEMP1, PACS2, NOPCHAP1, C2CD2L, PRPF31, DSE, RBM12, ZPR1, RAB20, PHF10, MAP7D3, SLCO4A1, BRD3, ZMYM4, BMS1, HTATIP2, CLEC4D, UBE2B, POMC, GNG5, ILKAP, SWAP70, DNTTIP1, FCER1G, CYB5D1, CUTC, ATP5PF, DDX54, ESD, COMMD3, MRPL53, ATP1B3, CUL4A, CXCL16, SP2, RANBP1, OASL, WIPI1, RANBP2, COX20, TTL, AGO2, DRG1, COPS2, CCDC112, MRPS27, IER5, RAB34, CCDC43, MXD4, SPATA2L, SRFBP1, VPS35, SYNCRIP, ALKBH7, GABARAPL2, TASOR2, FPR2, RAP1A, VDAC3, CENPU, NFKBIE, MED12, SNX6, UTP11, CRTC2, LSM5, MAP4K3, CSGALNACT2, GLRX3, MAML3, LRRC59, SH2B2, PHPT1, G0S2, METTL26
